Paper: PMC12635320
Gene lists read by software from the paper's tables and supplementary files (Rummagene). Names were converted to human gene symbols, whatever the organism studied; row order is not kept.

Column: 41598_2025_Article_24987.nxml-Table_5-Unnamed_0
Genes (5): C2 C3 C4A C5 C6
